Gene lists read by software from the paper's tables and supplementary files (Rummagene). Names were converted to human gene symbols, whatever the organism studied; row order is not kept.

Genes (64): ABCA1 ABCA12 ABCA13 ABCA5 ABCB11 ADGRB3 ANKAR ANKEF1 ATAD2 CACNA1E CADM2 CCDC141 CDC27 COL19A1 CRYBG3 DCAF5 DDB1 DHRS9 DSG4 FAM135A FAM91A1 FBN1 FEM1B FN1 FNDC3B FNIP2 FSIP2 GASK1B GOLIM4 GRB10 GRM5 GXYLT1 ITGAV ITGB3 JAG1 KDR KIT LMNB1 MECOM NAV3 NYAP2 OSBPL8 OTOGL PDE1C PIGN POLA1 POU1F1 PRPF19 RAPGEF2 RXFP1 RYR2 SCN3A SCN7A SCN9A SHPRH SLC2A13 SMAD3 TAB3 TTN UTRN XIRP2 XPR1 ZBBX ZEB2
Column: 12864_2019_5572_MOESM8_ESM.xlsx-A_ClustersE11Female-Unnamed_10
Caption: program [15] (http://clusterlocator.bnd.edu.uy). Clusters with 5 or more genes are represented in Additional file **8**  Chromosome distribution profile for clusters of differentially expressed genes and comparison with homologous synteny blocks (HSBs). Distribution of clusters identified with Cluster Locator [15] upregulated in the gonads of E11 females (A), E12 females (B) E11 males (C) and E12 males (D). Only clusters > 5 genes are represented in the figures. Genes also present in HSBs are highlighted inside a black box. (XLSX 588 kb)

Genes (271): ABCA4 ABCD4 ABHD3 ACSS1 ADAM22 ADRB3 AHNAK ALPL AMER2 ARHGAP29 ARID3B ARRDC4 ATOSA ATP12A BACE2 BAG3 BCAS3 BEST1 BHLHE41 BMP2 BMPR1B CACNA1D CC2D1B CCDC136 CCDC30 CCDC80 CD164L2 CD83 CDH6 CDH9 CDKN1A CDX2 CERS4 CLSTN3 CNNM2 CNTN4 COL22A1 CPEB2 CPNE5 CRABP1 CSRNP3 CYBRD1 CYP1A1 DAB1 DACH1 DAZL DCLK1 DLG3 DLGAP3 DLX3 DNAH8 DOCK2 DOCK4 DPF3 DRP2 DUSP5 EDN2 EGFL6 EMB EMX2 EPB41L3 EPHA7 EPN3 EPX ERN1 FAM117A FAM163A FAM169A FBXO31 FGFR2 FHL1 FIG4 FNDC5 FOXD1 FST GABRA4 GABRB1 GATA3 GATA6 GBP2 GCA GDPD2 GGT1 GJB4 GJB5 GLT1D1 GOT1L1 GPRC5A GRIK3 GRIP1 GXYLT2 HAAO HADHA HADHB HCCS HEXB HORMAD2 HS3ST1 IFNAR1 IFNGR2 IGF1 IGFBP2 IL10RB ILDR2 INA INPP5F IRF5 IRF6 IRX3 IRX5 ITGA6 ITPR2 JAKMIP1 KCND2 KCNG1 KCNG4 KCNIP1 KCNK10 KDF1 KDM3A KLHL32 KRTCAP3 LAPTM4B LEF1 LETMD1 LGALS7 LMO7 LRRC8E LRRN1 LY75 LYPD6 LYPD6B LYRM7 MAEL MAP7D2 MCF2 MET METTL24 MNMIP1 MREG MSX1 MTA3 MTCL1 MYBPC1 MYH11 MYH13 MYH8 MYLIP MYO5C NDRG1 NECAB2 NIPSNAP1 NMUR2 NPC1 NPNT NUMB OFD1 OLFM1 ORC1 OSBPL3 OSBPL6 PACSIN1 PANK1 PAPLN PARP9 PBX3 PCGF5 PCSK9 PDCD4 PECAM1 PHF19 PIK3R1 PIK3R3 PLA2R1 PLCG2 PLS1 PLXNA2 PLXNA4 PODXL PRKCZ PRR36 PTPN22 PTPN4 PTPN6 QSOX1 RAB11FIP2 RASGRP4 RASL11A REEP1 RHBDL3 RILP RIMS3 RNF17 RNF182 RNF43 RPH3AL RPS6KA3 RSPO1 RUNDC3B RUNX1 RYR2 SACS SALL4 SCMH1 SCPEP1 SCRT2 SCUBE3 SDR42E1 SEMA3A SEMA3E SEMA4G SERPINI1 SFMBT2 SFXN3 SGMS2 SH3BGR SLAIN1 SLC16A1 SLC16A10 SLC28A1 SLC36A1 SLC41A3 SLC4A8 SLCO5A1 SMIM10L2A SMPX SMS SOAT1 SOHLH2 SP5 SPARCL1 SRXN1 SULF1 SUSD2 SVOPL SYCP3 TAF7L TBC1D4 TFCP2L1 TM7SF3 TMEM132C TMEM171 TMEM35A TMEM37 TMPRSS11F TNFRSF19 TNIP1 TOB1 TPH2 TRHDE TRIM24 TRMT2B TRNP1 TRPC1 TRPV4 TSHR TSHZ1 TSLIG3C TSPAN1 TSPAN12 TSPAN33 TXLNG VAV2 VRTN WDR49 WDR72 WFS1 WNT2B WNT4 ZIC3 ZRSR2
Column: 12864_2019_5572_MOESM8_ESM.xlsx-B_ClustersE12Female-Unnamed_10

Genes (148): AGPAT1 AKR1A1 ALKBH6 ANP32A AP1S1 ARL6IP1 BANF1 BEX1 BTF3 C1D C1QBP CENPM CETN3 CLNS1A CNBP COPE COX6A1 COX6C COX7C DNAL4 DUT ECH1 EIF1B EIF3I EIF3K ENC1 ENO1 ERI3 FAU FBXO11 FIS1 FKBP8 GCAT GSTCD GSTO1 GTF2F2 H1-10 HIBADH HMGB1 HNRNPL HOXA11 HOXD10 HOXD11 HOXD12 HOXD13 HSD11B2 IGFBP2 KCNK1 KLHDC2 KRT18 KRT8 LEMD2 LSM4 MARCKSL1 MICOS10 MLF2 MRPL34 MRPL39 MRPL42 MRPS12 MTDH MTX2 NDUFA6 NDUFC2 NDUFV2 NOL12 NR2F1 NR2F6 NXN PARK7 PHB2 PHF5A PIGT PLEKHJ1 PMF1 POLR2F POLR2I POLR2J POMP PPA2 PPIB PPIH PRDX1 PRDX3 PRDX6 PSMA4 PSMB3 PSMB4 PSMB7 PSMD4 PSMD8 PTMS RAB11FIP2 RAB1B RALBP1 RDH10 RNF10 RNF5 RPL15 RPL19 RPL23 RPL3 RPL30 RPL36AL RPL37A RPL38 RPL5 RPL7 RPLP0 RPLP1 RPS10 RPS12 RPS13 RPS15A RPS19BP1 RPS23 RPS8 RPSA RUVBL1 SAP130 SDHD SH3PXD2A SLIRP SMCO4 SMDT1 SNRPC SNU13 SNW1 SNX22 SPINT2 SSBP4 SSR2 SUCLG1 SUMO2 SVBP TBCB TCF21 TIMM8B TMEM39B TMEM59L TOMM20 TOMM22 TPI1 TPT1 TSC22D1 VPS72 WFDC2 ZNHIT2
Column: 12864_2019_5572_MOESM8_ESM.xlsx-C_ClustersE11Male-Unnamed_11

Genes (347): AAGAB AARD ACER3 ACKR5 ACSBG1 ACVR1 ACVR1C ADAMTS20 ADAMTS7 ADAMTS9 ADHFE1 ADPRH ADRB1 AFAP1L2 AGMAT AHSG AJAP1 AKNA ALDH1A1 ANKRD63 ARHGEF26 ARMCX2 ARMCX3 ATP1A1 ATP1A2 ATP2B4 AVPR1A BARX1 BCAR3 BHLHE40 BMP7 BNIP2 BZW2 C1QTNF3 C7 CASP7 CBLN1 CD40 CDC42SE1 CDC42SE2 CDH17 CDH23 CDK1 CELA3B CERS6 CHPF CHST1 CHST2 CLTB CLU CNGA1 COBLL1 COL11A1 COL14A1 COL4A1 COL4A2 COL4A3 COL4A4 COPZ2 CPLX2 CREB3L1 CREB3L2 CREB5 CRPPA CSRP1 CYCS CYP11A1 CYP17A1 DCN DDIT4L DHH DIRAS2 DKK1 DKK3 DLC1 DLL3 DNAJB11 DSE DTNA DUSP15 DUSP6 EFHD1 EGFLAM EMILIN3 ENO1 ENPEP ENPP6 EPHA2 EPS8 EPYC EYA1 F3 FABP3 FABP5 FAM184B FAT1 FBLN5 FDXR FHL2 FKBP7 FOXC1 FOXS1 FXYD6 FYN GALNT10 GAS2L3 GAS7 GCNT1 GDNF GEM GFRA1 GHR GLDN GLI2 GLP2R GPC3 GPM6B GPR153 GPR20 GPX3 GRB14 GRIN2C H2AX H2AZ1 H6PD HAO2 HCK HES5 HEYL HIC1 HIPK2 HS6ST2 HSD17B3 HSD3B1 HSP90B1 HSPA12A HSPG2 HTR6 HYOU1 IER5 IGSF3 IMPA1 INHA INHBB IQCH IRS2 ISLR ITGA11 ITGA4 ITGB5 KBTBD13 KCNH1 KCNS2 KDELR3 KDM7A KLHL14 KRT79 LAMA4 LIFR LMO4 LOX LOXL2 LPAR1 LPCAT2 LRATD1 LRP4 LRRC32 LRRC58 LRRN3 MAFF MAFK MAL2 MARCKS MCAM ME1 MEF2C MEGF6 MFSD2A MICAL2 MMD2 MME MMP2 MPZL2 MSC MYBL1 MYBPC3 MYC MYLK MYO1A NABP1 NAV1 NCALD NETO2 NGEF NIPAL1 NPR3 NR0B2 NT5E OAF OLFML3 OSR2 OTX2 OXTR P4HA3 PAPPA PAPSS2 PAQR5 PCSK5 PDE5A PDIA6 PDLIM3 PELI2 PHGDH PHLDA3 PLA2G5 PLCB2 PLCXD3 PLEKHG1 PLEKHS1 PLOD2 PLPPR4 PLPPR5 PLTP PLXNC1 POPDC1 PPARGC1A PPP1R14C PPT1 PRICKLE2 PRLR PRMT8 PRSS12 PRSS35 PSRC1 PTCH1 PTGR1 PTK2B PTN PTP4A3 PTPN5 RAB20 RADIL RALGPS2 RANGAP1 RASL12 REEP3 RERG RIN3 RND3 RNF144A RNF19A ROBO1 RRS1 RTN4RL1 S1PR3 SCARA5 SCRN2 SEC16B SEC24D SEL1L3 SEMA6C SERPINA5 SERPINE2 SERTAD4 SGK3 SLC16A7 SLC29A1 SLC34A2 SLC40A1 SLC52A3 SLC9A2 SLCO3A1 SNCAIP SOCS2 SORCS2 SOSTDC1 SOWAHB SOX10 SPARC SPC25 SPHK1 SPIC SPSB1 SSTR4 ST8SIA2 STAR STC1 STC2 STEAP4 STOX2 SUSD3 SYN3 SYNM SYT6 TACC1 TACR3 TAFA2 TAOK3 TCF21 TEF TESC THBD TIMP3 TINAGL1 TMC3 TMEFF2 TMEM117 TMEM184A TMEM185B TMEM198 TMEM200A TMEM260 TMEM86A TMPRSS13 TNC TNFAIP6 TNNT2 TNS2 TOX2 TRIB1 TRIB2 TRIM32 TRIO TROAP TSKU TSPAN11 TSPAN15 TSPAN9 TUBA1A TUBB6 TWIST1 UBALD2 UBASH3B UCP2 USH1G VCAM1 VCAN VEGFA VEGFD VNN1 VSIG10 WHRN WNT11 ZAR1 ZDHHC2 ZEB2 ZFP36
Column: 12864_2019_5572_MOESM8_ESM.xlsx-D_ClustersE12Male-Unnamed_10

Paper: PMC6419433
